Source: Rummagene, which extracts columns of genes from supplementary tables. Genes are given as human symbols even where the study used another organism, and not in the table's order.

Genes (7): CCND1, MAP3K1, RAD51B, ZMIZ1, ESR1, FGFR2, UST
Column: srep40963.nxml--Gene_Symbol
Caption: statistically significant increased risk for BCs for ER−/PR− and TNBC but not for ER+/PR+ (**Table 4**)  Association of SNPs identified in BC GWAS and risk of BC in present study analysed by Hormone Receptor StatusORb (95% CI)FGFR2ESR1CCND1ZMIZ1MAP3K1USTRAD51L1

Paper: PMC5241870
